Gene lists read by software from the paper's tables and supplementary files (Rummagene). Names were converted to human gene symbols, whatever the organism studied; row order is not kept.

Genes (11): PSMD11, RAN, CISD2, TFAM, PSMC4, RPF2, NAA50, TMEM100, THRA, DCUN1D5, C1GALT1
Column: main.nxml--Gene
Caption: of these genes in the tumor tissues and adjacent non-tumor tissues is shown in **Table 1**  Specific information on PDUI values and differential expression of eleven candidate genesTumorC1GALT1CISD2DCUN1D5NAA50PSMC4PSMD11RANRPF2TFAMTHRATMEM100

Genes (141): MRPL17, DCUN1D5, CSGALNACT1, KIAA1549, TUBA1A, TMEM184A, BIVM, FANCA, ARG2, CLASP2, OGT, CNBP, ENTPD1, ZBTB44, ENY2, CELF2, GRK3, GGA1, CST3, JAZF1, UQCRB, ATRX, OSBPL3, ALDOA, RBM3, IKZF5, AGR2, LCAT, ABT1, CCDC90B, RAD23B, ARHGEF9, CYFIP2, KANK3, ZNF26, MAN2A1, CABLES1, PLXDC2, FBXL4, ZBTB25, FGD1, RALGAPA2, PSMD11, NOL7, CRLS1, LUC7L, MSRB2, PLCG2, PAFAH1B2, BID, C1QTNF3, CCDC7, BBLN, RUFY3, GANAB, PXK, NFIC, CYLD, CISD2, HELQ, KPNA1, NME6, C19orf44, ITGA9, HOOK3, PRR14, SCAMP2, BCKDHB, IFIT5, C17orf75, ARK2N, TMEM100, PPP2R5E, CLCN7, SLCO2B1, RPF2, KIAA1143, HTT, SLIT3, MED6, TRABD, RNF126, NAA50, THRA, TUBA1B, NEDD4L, MECP2, HEMK1, DIDO1, HEXA, CLN8, PSMC4, MRAS, ACTR8, NDUFC2, DNAJC4, RBM33, RAN, ZNF706, RLIG1, TMPRSS3, EIF3A, MAGOHB, RSPRY1, GOLIM4, CCDC125, ACTG1, IL2RA, PSMD12, CSAD, POFUT2, CD74, C1GALT1, CRTC1, C6orf89, GAA, TMEM50B, DNAJC30, POLR2J2, PAK2, CYCS, TFAM, GAS7, NDE1, COL1A2, HLA-C, SAR1B, HLA-DRB5, CLEC2D, ADAM10, HEXIM2, MRPS23, SLC44A1, SPTLC2, TSLIG3B, UBE2D4, SERPINB1, NFKBIL1, WDFY2, OTUD5, COL1A1
Column: mmc1.xlsx-PDUI_values_for_143_genes-Unnamed_1
Caption: (Log rank p < 0.05). The PDUI values of 143 genes are shown in **Table S1**  Document S1. Table S1 The PDUI values for 143 genes, related to Figure 1

Paper: PMC10583048
